Paper: PMC13809389
Gene lists read by software from the paper's tables and supplementary files (Rummagene). Names were converted to human gene symbols, whatever the organism studied; row order is not kept.

Column: 259_2026_8240_MOESM1_ESM.docx-3-Gene
Genes (5): CD44 TBP FAP IL6 RPLP0
